Source: Rummagene, which extracts columns of genes from supplementary tables. Genes are given as human symbols even where the study used another organism, and not in the table's order.

Genes (24): ACOX1, AHCY, ALDH1L1, APOA4, ARHGDIA, ATP5F1D, BHMT2, BNC2, CALM1, DHDH, FABP1, FDPS, FOXA1, FOXA2, GSTA3, HSPA8, NPM1, PDIA6, PFN1, PGK1, RPLP2, SCP2, TPM1, UBQLN1
Column: tr-35-331.nxml--Gene_name
Caption: of hepatocellular carcinoma in female Gnmt−/− mice (67). The sex-biased molecules are listed in **Table 2**  Sex-biased molecules in animal liver cancersMaleARHGDIAATP5DDHDHFABP1FDPSHistone H2AAHistone H2ABHistone H4NPM1PDIA6RPLP2SFL2TPM1UBQLN1FOXA1FOXA2p53PtenRbAPOA4Eef2HSPA8ALDH1L1PGK1SCP2ACOX1AHCYBHMT2BNC2CALM1GSTA3PFN1+: High expression related to hepatocellular carcinomas in animals−: low expression related to hepatocellular carcinomas in animals

Paper: PMC6791665
